Paper: PMC4629046
Gene lists read by software from the paper's tables and supplementary files (Rummagene). Names were converted to human gene symbols, whatever the organism studied; row order is not kept.

Column: 958231.f1.xlsm-FinalSet_NormalizedData_csv-Gene_ID; 958231.f1.xlsm-FinalSet_NormalizedData_csv-Gene_ID_1
Caption: The supplementary material consists of a spreadsheet containing the normalized gene expression counts for each gene investigated for each individual sample. Included are the counts for the housekeeping genes along with positive and negative controls used in normalization. The rightmost columns represent the p-values for pairwise comparisons between groups of each gene and are color coded by level of significance
Genes (189): CCL3, CXCR4, IL1R1, RIPK1, IL1B, CD4, C3AR1, TLR2, IL3, NFE2L2, ELK1, NOX1, CCR3, C2, PDGFA, CXCL3, IL23R, IL22, MKNK1, HPRT1, MAP2K6, CLTC, DDIT3, GUSB, CD40LG, MAFK, CCL13, CCR1, IL18RAP, MAP2K1, MYC, MAP3K5, FOS, CCL17, TGFBR1, IL12B, CRP, MAX, C9, RAPGEF2, TGFB3, GNAS, NFKB1, LY96, RAF1, TGFB2, MAFG, CD40, IFNB1, IL13, DAXX, CCL23, C8A, IL23A, GNGT1, RIPK2, CCL5, HRAS, IL5, MAP3K1, MAPK14, MEF2A, KEAP1, TRADD, IL10RB, PRKCB, CFB, TLR7, MAP2K4, CSF3, CCR7, C8B, MAFF, TLR1, PRKCA, CD55, CFD, C1QA, IFNG, LIMK1, RHOA, TGFB1, IL1A, FXYD2, NR3C1, RPS6KA5, IL15, MAPKAPK2, IL11, IL12A, CCL19, IL2, CDC42, MEF2D, MASP2, PPP1R12B, JUN, GNB1, CEBPB, TNF, CXCL2, MYD88, HMGN1, TRAF2, MASP1, CCL8, PLCB1, CXCL8, MAP3K7, CCL4, CCL2, IL18, CSF1, RAC1, ATF2, IL22RA2, MEF2B, CCR4, CCL7, HDAC4, CCL21, CXCL6, BCL6, GAPDH, MEF2C, MBL2, C1S, NOS2, HSPB1, STAT1, TLR6, CXCL1, CCR2, IL9, CCL24, TLR3, NFATC3, TLR4, C5, TUBB, TLR5, CXCL5, IL1RN, IFNA1, IL7, TOLLIP, C6, HLA-DRB1, ITGB2, MAPK8, HSPB2, IL10, LTB, CXCR2, C3, PTK2, TNFSF14, ROCK2, CCL16, LTA, GNAQ, C4A, MYL2, PGK1, SHC1, GRB2, C7, CCL22, CCL11, IL6R, MAPKAPK5, C1QB, KNG1, C1R, MAPK3, IL1RAP, IL4, HLA-DRA, CFL1, FASLG, PLA2G4A, CSF2, CREB1, IL6, MAP3K9, MAPK1, CXCL9, PIK3C2G, CXCL10

Column: JIR2015-958231.nxml--Gene_ID
Caption: and NR groups when compared to SC and is shown in Tables 2 and **3**  Genes with significantly different (p < 0.001) downregulation in both SVR and NR when compared to SCMAPK14MAP3K7RPS6KA5CREB1MAP2K6MAP3K5PPP1R12BMYCPLCB1MAPKAPK5ROCK2HDAC4
Genes (12): ROCK2, PLCB1, MYC, PPP1R12B, MAP3K7, RPS6KA5, MAP2K6, HDAC4, MAPKAPK5, MAP3K5, MAPK14, CREB1
